Paper: PMC12896684
Source: Rummagene, which extracts columns of genes from supplementary tables. Genes are given as human symbols even where the study used another organism, and not in the table's order.

Column: v2.xml-Table_1-AIS
Genes (10): C2 C3 C4A C5 C6 C7 CD1A CD4 CD6 SLC25A5
